Paper: PMC9288538
Gene lists read by software from the paper's tables and supplementary files (Rummagene). Names were converted to human gene symbols, whatever the organism studied; row order is not kept.

Column: 41598_2022_15388_MOESM1_ESM.xlsx-Supp_Table_1-Supplementary_Table_1_List_of_crRNA_sequences_used_in_this_study_Related_to_all_figures
Caption: Supplementary Information 1
Genes (10): FAS, PTPN6, PDCD1, LAG3, CTLA4, THY1, CD52, TIGIT, DNMT1, NCOR2
